Paper: PMC4518307
Source: Rummagene, which extracts columns of genes from supplementary tables. Genes are given as human symbols even where the study used another organism, and not in the table's order.

Column: ncomms8838-s2.xls-Candidate_Genes-IBD_specific_candidate_genes
Caption: Supplementary Data 1Primary ROS screen data. Oxidative burst response was measured kinetically by luminol chemiluminescence and expressed as area under the curve (ROS auc). Cell viability was determined by alamar blue fluorescence. Gene knockdown, as measured by qPCR, is expressed as percent expression relative to control (kdr)
Genes (281): PLEKHH2 CLK2 TDO2 AQP12A YDJC PLCL1 CD40 TNP2 IL23R STAT3 PTGER4 WSB1 MUC19 ABCB5 SLC6A7 TNFSF15 LSP1 PTPN2 DGKH RUFY4 AIF1 SP140L SP140 LACC1 CCNY SCUBE1 SNAPC4 RPL3 CCL21 FADS2 CAMK2A IP6K1 WWOX ZBTB46 AHRR XKR6 ITGAX FERMT1 A3GALT2 DNMT3A SLC22A23 JAK2 CATSPERZ TRAF1 CCL2 SBNO2 OTUD3 ABL1 GPX1 POLR2E SLC22A4 NFKBIL1 FCGR2A IL7R RNF145 TRAF6 GPR137 CXCR2 IPMK TTLL8 IL1R2 SLC2A4RG ARFRP1 CDH1 CCL8 IL26 GSDMB ANKRD55 MACIR LNPEP TTPAL ZNF300 GPR35 EGR2 CUL2 ATP6V0A1 AMIGO3 ENTREP3 SH3GLB1 CCR6 CEP72 TRMT112 BTNL2 CD244 DENND1B MST1 IL33R NDFIP1 NOD2 NCR3 CTSO GCKR DLD CD2 PRRC2A OXSR1 CAPSL GBA1 IL18R1 TPPP AAMP ZFP90 TNFRSF14 SP110 CD58 CAVIN1 DAP SULT1A2 MPHOSPH9 XBP1 IL12A RIT1 SLC39A8 BACH2 TNFSF8 ZNF365 ICOSLG S1PR5 RTEL1 LYN KIF21B CCL7 ERRFI1 ATG5 PDE4A RNF186 PRM1 EXOSC8 PPIL2 THAP12 SCAMP3 IL2RA PRM2 IL1R1 SDF2L1 SERINC3 REL IL2 CDH3 PHC2 STMN3 NMNAT2 ITGAM LTA BSN ESRRA GPR65 NXPE4 CPEB4 ARPC2 IRGM CD28 SMIM3 ATG16L1 TNFRSF1A AFF3 CREM ZGLP1 SLC9A4 LY9 ETS1 HES5 ICAM3 HCN3 CCDC88B NCF4 PRDM1 UTS2 LTB CD6 IL18RAP SLC9A3 PLCH2 FEN1 LST1 CEP43 PSMG1 NRBP2 PDLIM4 PXK TNFRSF6B RNASET2 PTPRC ZGPAT IFNG ZFP36L2 TMEM174 FKBP2 UBE2L3 IRF5 CACNA1S PER3 IL21 EXOC3 APOBR PUS10 COASY PARK7 AKAP11 IRF1 ADAD1 PNMT LRRK2 OTUD7A PLA2G2A HSPA6 SPRED2 RBPJ GPBAR1 APEH TMCO4 TNPO3 MYRF SRGAP2 ASIC5 RNF123 EMSY UBA7 HNF4A GSTT1 AQP12B KEAP1 BAG6 TNFRSF9 LIME1 CCDC116 GMPPB PRDX5 RIMBP3C NKX2-3 GPR25 CCL11 IFI30 PLA2G2E FADS3 ADO PANK4 IRF8 BCL2L15 LAMB1 VAMP3 SLC26A3 PKLR SEC16A GNA12 INAVA CXCR4 ZNF362 IL12B FADS1 MMEL1 BANK1 ITLN1 IL5 TNFRSF18 PHRF1 FASLG CDKAL1 GALC THADA PIM3 SLC22A5 FOXP1 PRXL2B ERAP2 IL17REL NXPE1 SGMS1 SMAD3 NOTCH1 PRM3 TMEM143 PEX13 CARD9 ICA1 CCDC122 DAG1 TNFSF4 AMZ1 FCGR3A GPX4

Column: ncomms8838-s2.xls-Candidate_Genes-T1D_SPECIFIC_CANDIDATE_GENES
Genes (97): HIPK1 GCA STRN4 SPHK2 ZFP1 KRT24 MBD6 MAMSTR DACT3 ARHGAP9 AGAP2 OLFML3 GSDMA AIRE ICOS PSMD3 BCAR1 MORF4L1 PFKL PA2G4 PRKD2 PFKFB3 IL20 RASGRF1 CTRB1 RPL18 SMARCC2 KRT222 SPACA4 LIF IKZF4 MYL6 INHBE SMARCE1 DEXI SACK1E FAP OS9 SH2B3 FKRP RAB5B PGAP3 ICAM5 UBAC2 ERBB2 RNLS SSTR3 SKAP2 INHBC SI NEFH CD101 ERBB3 RASIP1 RASGRP1 CFDP1 B4GALNT1 DDIT3 DBP ICAM1 DTX3 CTSH MYL6B RAC2 SIRPB1 TSPAN31 CSF3 UBASH3A ATXN2 CIITA DOK6 VAV3 SULT2B1 BRAP SUOX GLI1 MADCAM1 AFF3 IZUMO1 IFIH1 CDC37 RPS26 ICAM4 GPR183 ZC3H10 FUT1 CD226 CD69 DCTN2 DCLRE1B EZR SLC1A5 PLXNA3 GRB7 FGF21 ESYT1 CDK2

Column: ncomms8838-s5.xls-Fold_Change_by_Protein_Type-Unnamed_10
Caption: Supplementary Data 4Ubiquitin profiling. Identification and quantification of ubiquitinated peptides from MS/MS spectral data
Genes (142): TRAFD1 FASN GSN LILRB4 CSF1R EIF3I HACD2 RPL24 H1-4 ATP6V1A ANKH CISD1 SAE1 ISG15 RPS29 KCTD5 FUNDC2 H1-1 DCAKD CCND1 LY6E TALDO1 HSP90AA1 RNF115 ARPC4 PTPRF PPID RPL19 TM9SF3 PCNA SLC25A5 ATP7A GDA TPI1 VARS1 DAB2 PPP2R1A REEP4 ACSL3 CYBA PLEKHO2 ETF1 LPCAT2 UGT3A2 FADS2 LAMTOR1 SEC13 P2RY6 TXNIP RPL7A DYNC1H1 SYTL4 PTPRJ RELCH GRIP2 NAA25 MTCH2 IKBKG PLD4 SEMA4A SP110 HSP90AB1 PCLAF POLR2A OASL VDAC3 LIMD2 MSR1 ANXA5 VWA3B LAT2 TDRKH VDAC1 SERP1 RARS1 ATXN3 STUB1 NPM1 CAP1 RPL15 HPRT1 EIF3A CANX GBP2 OTUD5 EFTUD2 SAMM50 SNX5 UBA1 IRAK2 PCM1 GBP1 PLK1 MCL1 CAND1 SELENOS PRDX1 AARS1 DDI2 CCDC6 TMEM201 CHTOP H1-2 VWA5A DNMT1 SAMHD1 SLFN5 RPL13A GAPDH MINDY3 CUEDC2 KARS1 WARS1 EVI2B IRGM VDAC2 CSTB AIF1 EIF3F AKR1B1 STRAP PTRH2 TMEM38B PSMC2 RPL13 HSPA8 IFI44 DDX60 GPR33 SUV39H1 ATAD1 BRF1 SRPRB PARP12 GBP7 EPRS1 PSMD2 SRP54 TOMM40 MTARC2 ACOD1 ATIC

Column: ncomms8838-s5.xls-Summary_All-Unnamed_10
Caption: Supplementary Data 4Ubiquitin profiling. Identification and quantification of ubiquitinated peptides from MS/MS spectral data
Genes (1252): SCAMP1 RBCK1 IFIT2 LIMD2 NEDD8 ATP6V1A GBP7 NUP35 CANX PLEK DOCK2 ACSL4 SYTL4 PTRH2 RPL14 GBP6 PGD NUB1 SLFN12L GART EIF3G RP2 LYZ TSPYL1 PJA2 TOR1AIP1 NF1 OAS3 TRIM28 CLPTM1 MCM5 ATXN10 RPSA PARP10 IMPDH1 UBE2J2 DUT BRAP EBNA1BP2 CDC42SE1 SUV39H1 TMEM201 PSMA5 HDLBP ACBD3 RUMY1 PSMD5 RAD23B NSUN2 BTBD9 PSMB2 RSPH14 NOAZFP C11orf65 ANXA5 VTI1A GRIP2 APOBR TMEM209 APBB1IP ETNK1 TUBB ALDH9A1 VAT1 SPG21 CCT6A KIF13B COL4A3 PIP5K1A MINDY1 TRAM1 PSMC5 VMA21 RPS19 TMED9 UBXN6 ITGB2 PSMA1 TXNIP ICA1 FAF1 AARS1 UBR3 UBA1 NCAPG2 ATAD1 SF3B3 H1-0 PSMB7 MKRN1 TOM1L2 ERH DRG1 DNPEP NIFK KCMF1 CDC73 CDCA7L RPL37 NAA25 PLD3 HACD2 FDPS UBE2C CLIC4 NOP56 MIB1 SERINC3 TOMM22 SAE1 PRDX1 TTC27 PLEKHO2 DGLUCY WASF3 MPDZ DESI1 RAN POLH PDXDC1 C11orf68 CCT5 UBE2E1 PEX5 HK2 DNAJC9 USP14 NUDCD2 PFAS COX6C MTX2 NGLY1 SREBF2 HLA-E FANCI MTX1 SUMO3 RPS4X CARS1 ZDHHC20 RBPJ BNIP1 PTPRF IRGM OGT PSMB3 POLR2A PEX3 ADSL REXO2 HSP90AB1 LAPTM4A GNB2 COPE CACNA2D3 TMEM33 TSR3 XRN1 ITM2C TCERG1 WDR36 CUL4B DBF4 ANXA2 UTP4 TMEM59 GDI2 BCAT1 PTPRJ CMIP CADM1 TRA2A SLX4 RNF17 PSME2 PCSK7 FLOT2 RPS25 PRPF8 NASP MTMR12 FABP5 GABARAP ZDHHC13 EXO1 COX14 VRK2 IREB2 PAPSS1 ENO1 H2AC21 NUP93 FAM241A PES1 TPM4 H1-8 S100A11 PFDN2 RTP4 RPS9 ACAA1 DDX5 UBL5 IK DDX3Y EHD4 PFDN1 MAP3K19 PPP2R5B SLFN13 OSBPL8 NRP2 SOX1 AGPAT2 WASHC4 WDR1 SPTLC2 RBBP4 USP18 PSMB10 FAF2 HERC1 POLD1 S100A4 RPL35A USP37 SF3B2 PSAT1 SPC24 RPS15A PSMB4 SLC38A2 MDM2 FKBP4 OAS1 OTUB2 ITM2B ERCC6 UBR2 ACTN2 IKBKG SRSF2 FAR1 ITGA4 SND1 REEP5 OGFR MDH1 SKP1 STX1B SEMA4A SAMM50 KLRK1 MTARC2 ABCD3 NPLOC4 UCP2 TPP2 PCOLCE2 RIOK3 CYB5B AHNAK KAT7 POLD4 GLO1 TOMM7 ACSL1 ATP1B3 RBM43 CYLC1 HMGN1 SLC25A5 AKR1A1 WDR12 ATP6V1H MTMR11 SAR1A TRPV2 RAPGEF2 IFI44L NCKAP1L RPL34 EVI2B RPL22 PI4K2A SMARCA4 MORF4L1 TMSB4X CABIN1 SQLE GDA RPL6 TAB1 NDC1 OASL GOLGB1 ZNF593 SCFD1 BAD MACO1 BTF3L4 LAMTOR1 RPL23A JOSD1 PPP2CA UBA6 TRIP12 ADAR ALAD AGL CCND1 NUP85 PPP2CB ABCC12 LYPLA2 RPL10A DHDH AIMP2 RNF5 INVS ACSL5 SPART SEC13 LRGUK ARPC5 ATP5F1A PCNA RASEF NCF1 VTI1B TRIM32 ABCG1 SOD1 PKM ALDH3B1 UBE2L3 PCDH20 BRCC3 TNFAIP3 RPS29 MICALL2 RNF168 ISG20 NDFIP2 USP1 DIABLO RPL35 SF3A1 SRSF3 CELSR2 NEMF PCNX3 PTPN6 SAMHD1 SRPRB TALDO1 RPN2 PSMG2 SUMO1 DNAH1 ICAM1 FOXN3 PLAAT3 RPLP2 SEPTIN7 UBAC1 SLC39A7 TMBIM6 PTTG1IP PRDX3 ATOX1 ENO4 FEN1 MVP RLIM HAX1 ANKRD46 SCAMP3 SNX5 ASXL1 VPS36 ABCF2 IRAK2 ARF6 FANCD2 RBMS1 TCIRG1 NUDT22 NUCLEOLIN RGS19 PCM1 VWA3B TNFAIP1 CLINT1 SLC3A2 INCENP DCUN1D1 GALK2 CYB5R3 AK2 LECT2 USP5 VCP RFWD3 FUNDC1 PSEN1 LBR LDHA IFI44 MAOA KPNA6 SLFN5 CCDC6 S100A6 RTRAF CERS6 SLC6A12 LARS1 CAT RPLP0 HMCN1 IRF1 ATP6V1F ANXA1 DDI2 POR ATP6V0A2 YBX1 PSMD3 TNF ELOVL1 NADK ARHGEF28 CCDC77 INPP5D NEMP1 RPL27 SSRP1 TXNL1 LYST ILF2 VAPA ELOB KEAP1 CAP1 CAPZA1 NHP2 NOP16 EIF3I CLEC2D COPG1 CUL4A VPS26A G3BP1 TMEM38B EIF3F COMTD1 COPS7B TKT TMEM248 ZNF224 RPL36 PTPRC ZNF280C ANKRD13A GTF2B AMBRA1 DDB1 CHTOP OTULINL OPHN1 FHL3 GBP2 ATP6AP2 EPS15 UBE4B MCM7 HMGCS1 THEMIS2 PMVK DYNLT1 TAPBP UTRN USP24 IFITM2 LRRC59 PSMB9 GPR33 PWP1 SNX6 ARCN1 TMEM9B EML3 VWA5A LPCAT2 CDC45 ATP2A2 PSMD8 GLTP JPT1 PSMD7 ZC3HAV1 CMPK1 YARS1 TRIM25 RDH11 RAB8B UBE2V2 RNF115 HMGCR CFAP36 WARS1 NAMPT NUP160 P2RY6 CYP51A1 SRP68 RPL19 USP19 RAB8A RPL26 GGA3 ATIC SHARPIN RPS5 TRAPPC5 PSMG1 SRSF9 PSMD2 CLTC PARP3 AKIRIN1 VAMP4 BRF1 RPL7A ARIH2 TOPORS PAK2 SKA3 RTCB ANAPC5 LRRC57 SMARCC1 DCLRE1A DCAKD UBQLN2 ABCC1 ANP32B PSMD9 DDX60 RRM2 UBE2N VDAC1 UBL4A NPM1 TM6SF1 ZWINT CREB3 CUL5 IQGAP1 SEC31A PEX11B NUP155 MYH15 RPN1 WDR81 ITCH FRMD8 OTOF STX4 DNAJA1 STIP1 COMT ABCE1 TAGLN2 SLC11A1 GBP1 IARS1 H2AZ1 KIAA0513 HSPA8 CRIPT COL11A2 PPP2R1A GTF3C3 THUMPD3 TMA7 ZNF445 TLR9 PTPN23 RNF216 TMX3 PLK1 DAB2 DNAJC7 PLEKHA3 ITGA5 ZNF536 ARL2 BOP1 ZUP1 KIFC1 LMAN1 GIPC1 ATF6 RPL28 RPL4 CDC50A PLD4 DMD AKTIP POLR2B EFTUD2 TSNAX GAPDHS MINDY2 MIF AHCY ZMPSTE24 SLC2A1 RPS26 RNF114 FBL GPS1 TRPC4AP PSMD12 POLA1 PANK3 UBASH3B RPS27A ELMO1 ESYT1 PSMA6 S100A10 SNX8 TDP2 ASXL2 RPL27A NSFL1C SH3BGRL3 ADRM1 PGAM1 MFSD1 ATP5F1B CHIC2 VIM RPL8 SPI1 UNC93B1 PRDX6 PSMB8 PHGDH CYBB PPP4R1 HUWE1 TRAPPC13 CPSF3 KIF14 CRIP1 PSMB1 NAA15 LGALS9 MCL1 NOMO1 SRP54 ZMAT2 ARPC3 RPL15 COPS2 RPL29 AIMP1 DOP1A POLR1B SORT1 PSMA3 TRA2B RCBTB1 CYRIB FKBP1A MYSM1 SELENOS POMP STK10 CDK1 RPL17 NLRP3 STUB1 ADAM15 KARS1 GNL2 MRE11 SLC7A1 CITED2 PRPSAP1 GOT1 AP2S1 UBE2D2 RNF149 RPL13A UBXN7 RPL11 OTUD5 ATP6V0D1 PPT2 SEC11A HSP90B1 PARP14 NCAPH NUP205 HNRNPUL2 XIAP GNG5 SMU1 UBQLN1 PLCG2 FAM120A KHNYN ASCC3 ISG15 HECTD1 ALCAM TXNL4A COXFA4 RPL13 RGS12 SEC31B DDOST ANP32A IL1RAP COPS3 HSPA14 STT3A PTMA RAB5IF PPA1 ISYNA1 VMA12 PDCD5 EIF3A TBCA TIMM8B RPS8 GSN TMUB1 MRFAP1L1 ZW10 VDAC2 PSMA2 AGPAT5 TMCO1 NUP98 CIB1 GNB1 ZNRD2 SLCO4A1 ARIH1 SLC75A1 TRAF3 MCM6 GET3 TAP2 UCK2 SEC16A TREX1 MINDY3 RCC2 JMJD6 SNAP47 PFKFB3 BCAP29 UBE2S APOBEC3B NMT2 GATAD2B ASL SCAF4 RCHY1 MYOF OAS2 MYBPC1 HERC6 DHX15 NR2E1 MTCH2 STARD3 HMGN2 ZBTB32 ENO3 ZZEF1 UBXN1 REV1 PFKP CLPTM1L SNX3 CLCC1 TBCB EIF2S1 LILRB4 MDN1 DYNLT3 ARPP19 TPT1 COPA MTHFD1 CUEDC2 SERP1 UIMC1 ANXA4 COPS7A STAT1 TYW1 CYBA H2AX MAPKAPK2 RNF13 RFTN1 HK3 RPL12 TNIP3 ILRUN ITGA8 CHMP2A PSMD1 NCAPG ADSS2 USP25 GSDMD SPSB2 USP34 RRBP1 VPS13C GNPDA1 GABARAPL2 EIF3D VDAC3 TEP1 HMGB2 UBR5 RPS20 COPZ1 SET QDPR SSR3 CCT8 UBE2V1 CHMP4B SSU72 RNH1 ANP32E NME1 SLC16A6 RDX CAPG PCLAF CPD ECH1 ALDH16A1 MORC3 CHMP1A SVIL DARS1 UBE2M BBS9 TAP1 PLAA DYNC1H1 TRAFD1 AGPAT3 ATP7A CAND1 CTPS1 MARCHF5 ATP6V0B NSDHL SNAP29 BSG XAF1 UPF1 RPL24 ZPR1 NFX1 SPRED1 ALDOA MSN AARSD1 BLTP2 TMPO CSDE1 GAPDH H1-2 GLRX3 ANKH FAM111A IFITM3 RPL9 CNOT8 CDK5RAP3 TOLLIP PRDX2 SEC22B SF3B6 PSME3 KLHL6 SDK2 SP140 GLOD4 UBE2I RPS11 MBNL1 MAPRE3 BIRC6 SRP72 RHOT2 PRPF31 STOM GPN2 GMDS SRSF7 GBP5 JAK1 PGK1 DAGLB TRIM56 PITPNA USP48 WDR11 AASDHPPT CAD PIN4 PSMD10 RPS24 TARS1 NEFM GOLGA7 RACGAP1 SLC23A2 RPL7 GNL3 SRSF5 PSMC1 NISCH RPIA UFD1 RPS17 RPL32 USP7 AUP1 PPP4C MCMBP FAU CACNA1H IMPDH2 LAPTM5 KCTD10 ASIC1 PTPN22 MTREX MYH9 NDUFA1 RPS21 MCM4 IFIT1B HMOX2 SNX2 ARL8B LGALS3 TPI1 KIF5B LAT2 COX6B1 WRNIP1 OSTC ANKFY1 DTX3L CAPRIN1 RPL10 TMEM41B EMC1 HSD17B12 RNF4 FASN TRIM14 SAT1 GIGYF2 UBE2J1 MAP4K1 NUTF2 EXOSC10 IPO5 ACTR5 SNU13 TMOD3 ADAM8 FUNDC2 CUL1 GMPS SQSTM1 VAMP7 TOP2A RABGAP1 EMD RPS7 RNF220 CCT7 PPM1G FBP1 CISD1 RPS3 H1-5 CLIC1 ZFAND5 ALYREF BASP1 MS4A6A H1-1 ACOD1 PID1 PTPRA MAD2L1 ABCC4 TXN HDAC1 GGA1 VCPIP1 PPID RACK1 UGT3A2 PSEN2 RPS10 KIAA0586 TTYH3 USP45 DOCK10 RPS18 PPP1R15B H1-3 RPL5 ARL6IP1 EPSTI1 SLC16A10 BST2 ACTN4 HERPUD1 UBE2G2 PSMD13 ARL6IP5 DEGS1 RPA1 ZNF689 HINT1 MGST3 SEC61B TPR MYD88 TMEM205 FZR1 ATP5PB SEC14L1 CBLB DPY30 ACSL3 VPS11 HSD17B11 INTS7 RPS27 GBP4 PSMA7 SGTA DHX58 EPS15L1 C18orf32 SYNCRIP TIFA NLN SP100 COPS5 NLRP6 DNMT1 RARS1 HSP90AA1 UCHL5 NFYC NFXL1 CSF1R CALHM6 VAMP8 RBBP7 REEP4 TXNRD1 TRAPPC11 PSMB5 C5orf15 ACBD5 SURF4 SLC61A1 EPRS1 TBC1D15 STXBP2 SLC25A4 RRM1 RPL18 IFI16 MYO7A MACROH2A1 INTS3 LEO1 NARS1 ZFAND2B PEBP1 RPS12 OTUD4 MROH2B TDRKH NDUFA8 SMC2 CSTB HMOX1 KMT5A SP110 CCT3 CCT2 AMFR DNAJC11 CMTM3 CMTR1 SNX10 OTULIN SUMO2 TSPO NAP1L1 EZR NSMCE1 ZNF451 SEC23B ARF4 TM9SF3 SYCP3 BAG6 PRMT1 LY6E MSH2 SLC25A3 ARPC2 SUPT16H HSPA5 CAPN7 SLC16A3 RPS13 RELCH RPL38 COPB2 SMIM14 TCF25 RAD18 FKBP3 NEIL3 HSPA4L ASNS SLC6A6 PDS5A DNAJA2 TIMM8A TRIM33 MYCL AIF1 ITGB1 IL1RAPL1 XPC TOMM70 CYP4V2 ATXN3 POLK RPS28 NFAM1 RNF185 MLLT1 TRIM44 ARPC4 PGM1 VARS1 HLA-DMA STX7 HAT1 RPS16 MAP2K3 AKR1B1 DYNLRB1 ATP1A1 WIZ PSMC2 BTF3 ETF1 HSPH1 TMX2 HPRT1 LRRC58 PSMA4 TNFAIP2 ARPC1B VBP1 UBXN4 AP2M1 PARP12 TMEM230 CEBPE PPIA FARSB MOV10 KIF23 PFKL SOAT1 TOMM20 CD68 DHRS7B PRC1 IER3IP1 MMGT1 KPNB1 TLR2 SRSF1 ATP5MK MSR1 CBX1 IL2RG NLE1 SMPD4 RABGEF1 TOMM40 RPS14 CISD2 DYNLL1 BRIP1 MSMO1 NAPEPLD CDT1 H1-4 FADS2 ZC3H14 PYCR3 CYB5A NMI WDR5 CYB5D2 RIGI MKLN1 SPCS1 CUL2 STRAP KCTD5 VPS28 EMG1 DCPS
